Paper: PMC12594431
Source: Rummagene, which extracts columns of genes from supplementary tables. Genes are given as human symbols even where the study used another organism, and not in the table's order.

Column: pone.0332734.s001.docx-0-Gene
Genes (10): GBP5, GZMB, IFNG, INSR, IRF7, KLRD1, NDRG1, RTP4, TNFSF4, TRAT1
